Gene lists read by software from the paper's tables and supplementary files (Rummagene). Names were converted to human gene symbols, whatever the organism studied; row order is not kept.

Genes (16): CAV1, CPA3, DOK7, CD1E, IDO1, CXCL8, FN1, NCAPG, TNFAIP6, IFI27, EGR2, NR4A1, KIF19, RASD1, CXCL10, C1QC
Column: 41541_2024_1042_MOESM1_ESM.docx-36-Gene_Name

Paper: PMC11666633
